Paper: PMC5842623
Source: Rummagene, which extracts columns of genes from supplementary tables. Genes are given as human symbols even where the study used another organism, and not in the table's order.

Column: 13075_2018_1531_MOESM1_ESM.docx-0-Gene_Symbol
Caption: By performing the “pair-data” command in InCroMAP, 24**1**  Table S1. The common significant genes detected by both DNA methylation and mRNA expression profiling studies. (DOCX 26 kb)
Genes (234): ABCA6, ACTL8, ADAM12, ADAM32, ADAMTSL1, ADAMTSL2, AGPAT4, AK5, ANGPT1, ANK1, ANK3, ANKRD11, ANO4, ANO8, ANXA11, ANXA5, APBB2, AQP1, ARG2, ARID5B, ARL4C, ATP6V0A4, ATP6V1A, AUTS2, BBS2, BBS9, BCAT1, BCL9, BICD1, BLCAP, BMAL2, BOC, BPGM, BSN, BST1, CACNA1C, CAPN2, CCDC66, CCDC68, CCL26, CD28, CDCP1, CDK14, CGNL1, CHCHD6, CHI3L1, CHST13, CLTCL1, CNN3, CNST, CORO2B, CREB5, DAPK2, DAXX, DCLK1, DCN, DENND2B, DHX58, DLGAP4, DOCK1, DOCK9, EBF3, EFCAB6, EPN2, EPS8, ESPNL, FAM20A, FAT1, FBN2, FMN2, FMNL3, FPR1, GALNT18, GDPD3, GPALPP1, GRAMD2B, GULP1, HDAC4, HIBCH, HKDC1, HLX, HPS3, IFI16, IGDCC4, IGF2BP3, INSR, INSYN2A, ITGBL1, JADE1, JAK1, JARID2, KALRN, KCNB1, KCNS3, KCTD16, KDM2A, KIF7, KLF6, KRT80, LAMC1, LARS2, LBH, LCLAT1, LDB2, LFNG, LHPP, LIMS1, LIPC, LMO2, LPAR1, LRIG1, LRRC8C, LSAMP, LTBP1, LYPD6B, MAMDC2, MAPRE1, MCC, MED1, METAP1D, MFAP2, MGAT5B, MSRA, MTMR2, MYLK, NAV3, NFIB, NGEF, NLRP5, NMNAT2, NPHP4, NPTN, NRP1, NTRK3, NUFIP1, OLFM1, PALLD, PARVA, PCBP3, PCSK2, PCSK6, PDE4B, PDE4D, PLEKHA5, PLPP5, PLXDC1, PPIF, PRRT1, PRTFDC1, PTN, PXDN, PXK, RAMP1, RARB, RBMS1, RBMS3, RFTN1, RFX2, ROR1, ROR2, RORA, RPTOR, RRAGD, RSPH3, RUNX1, RUNX2, RUVBL1, S100B, SDCCAG8, SDHC, SEL1L3, SEMA4F, SH3PXD2A, SHANK2, SIPA1L1, SLC26A4, SLC2A1, SLC36A2, SLC6A6, SLC9A9, SLPI, SMAD3, SNX6, SORBS1, SORCS2, SPARCL1, SSPN, SSR3, ST3GAL1, STK39, STMN2, SULF1, SUPT3H, SYNC, SYNM, TAMALIN, TBCD, TCF7L1, TGFBR1, TGFBR2, TGFBR3, THBS2, THSD4, TIMP2, TK1, TLE4, TMEM119, TMEM154, TMTC2, TMX1, TPCN2, TREM1, TRIP13, TRPM4, TRPV2, TSPAN15, TULP4, UAP1L1, UCN2, UST, VAMP5, VGLL4, VIM, VWA5A, WDR1, WWOX, ZC3H3, ZDHHC14, ZDHHC3, ZIC1, ZIC4, ZNF335, ZNF365, ZNF423
